Paper: PMC2275250
Source: Rummagene, which extracts columns of genes from supplementary tables. Genes are given as human symbols even where the study used another organism, and not in the table's order.

Column: 1471-2105-9-76.nxml--Gene_symbol
Caption: we derived the response projected shrinkage factors between GI50 and gene expression data with **1**  The 19 selected genes by RPC. The 19 selected genes by RPC FDR < 0.2 for docetaxel chemosensitivity on the NCI-60 cell linesCAPGFEN1GATA4NUP160CDKN1CANKRD7L1CAMPTPN1SNRPNPRPF4ABCB1SMC2L1SFT2D2POLE3RAB5BCCNB1DGKZPPM1ACNIH3
Genes (19): ABCB1, ANKRD7, CAPG, CCNB1, CDKN1C, CNIH3, DGKZ, FEN1, GATA4, L1CAM, NUP160, POLE3, PPM1A, PRPF4, PTPN1, RAB5B, SFT2D2, SMC2, SNRPN
